Paper: PMC3700624
Source: Rummagene, which extracts columns of genes from supplementary tables. Genes are given as human symbols even where the study used another organism, and not in the table's order.

Column: v1.xml-Table_2-Nomenclature
Genes (9): TNFSF14 TNFSF18 CD40LG TNFSF11 EDA TNFSF8 TNFSF12 CD70 TNFSF10
